Paper: PMC13753672 (part 15 of 61)
Source: Rummagene, which extracts columns of genes from supplementary tables. Genes are given as human symbols even where the study used another organism, and not in the table's order.

Column: PTR-40-6154-s001.xlsx-Sheet1-Unnamed_42
Genes (1805): CCDC183, EMC10, CSTB, DTX4, GCHFR, PSMD5, ATG101, GADD45GIP1, COMMD5, SLC19A1, SNAP47, ABCB6, KLC3, CERK, IP6K1, DGAT2, DUSP2, FAU, TOMM40L, PDE1B, ADCK5, MRPL58, HM13, MOAP1, POLD1, PPP1CA, DNPEP, PITPNC1, RTCB, RAB20, DDX54, CMTR1, SF3B5, APRT, AOC1, LY6D, COX5A, ZC3H12A, ZDHHC14, BCL7C, ARHGAP22, BAG6, ATP5F1E, C12orf57, RAB1B, SYN1, EXOSC4, FCSK, MED24, TRMO, TRAP1, MED28, DIPK1B, PTGDS, CYB561A3, SHQ1, ACOX2, RPA1, UBXN11, FIZ1, H3C15, GNA11, NDUFC1, MRPL45, VAT1, MCRS1, TSFM, SDSL, N4BP3, NCAPH2, ATF6B, SRM, U2AF2, SPSB2, WDR74, POLR2A, FBXL6, TREM2, PIGV, MRPL28, DBP, EFTUD2, IRAK2, RAB34, URGCP, IGFBP6, RPL7L1, SHF, MRPL34, CLDN15, RABEPK, PDK4, IL33R, BBLN, SDF4, PSMA7, LRRC47, ALKBH7, GET4, NAGLU, CD63, PLOD3, BABAM1, SPG7, TAF10, COMMD2, GTPBP1, AP2A1, MEGF8, ABHD8, RAB37, HDAC5, TECTA, EIF3G, ADGRA1, MRPL16, RETSAT, SYS1, NUBP1, MRPS11, TMEM53, AK1, RRP12, ATG13, MATK, PTGES2, POLR1B, VRK3, ALDH3B2, TPST2, LIF, NUDT15, PARVB, CTSL, HTRA2, PLPP2, ALPI, CCDC33, SMIM12, TBL3, SLC35A4, CLPB, UBTD1, CDK9, HGSNAT, CAT, CIB1, SRXN1, PRPF19, RCAN1, MGMT, CTNS, STEAP4, MRPS18B, GCLC, DRAP1, GALK2, MMP10, SDHB, TOR1A, IMP3, THBS2, CCDC107, LYNX1, TRIM47, NIP7, DUSP4, ABHD17A, CCS, ATP9A, LAMTOR1, MPG, SPRY4, RPS14, DECR1, PLET1, WTIP, EPHX1, OPLAH, SSNA1, EEF1B2, NDUFAF8, SERP2, TIMM50, TCF23, NRDE2, CORO1B, GSTA2, COG8, STARD3, EIF2D, WDTC1, NEURL3, AQP8, B9D2, TIMM22, DLGAP1, HRCT1, NRXN2, TRAPPC12, HAUS8, TEX2, SNX29, DUSP28, H4C8, ST6GALNAC4, S100A6, BCKDK, ST3GAL3, SLC9A9, DHX30, RPS18, LRIG1, ABCA7, KATNB1, PEX11A, PTGIR, FOXF2, MSTO1, SH3GLB2, SYNGR1, MAP1S, PRDX6, VWF, MAMDC2, RITA1, EPHB2, LAMC3, ELAC2, SWSAP1, GDPD5, GSDME, RTF2, KAT2A, NFKBIA, HMCES, GPRC5D, SPSB3, SLC45A4, LYSMD1, TARBP2, COPRS, POLRMT, ZNF394, LTBP3, DMTN, FNDC10, DHDDS, EIF2B4, MCAT, ADGRB2, PCDHGC3, APBA3, PPCS, TMEM98, AGRP, TWIST2, RPL18, ABHD1, NID1, IFT140, CD320, SLC20A2, CUEDC2, MRPS18A, RASGEF1B, DNPH1, LIPE, LOXL3, SLC2A8, NDUFA9, IL18RAP, E2F2, TPGS1, PPP2R1A, GPR137, ZSWIM4, XDH, RPL35A, GALNS, GPS1, DCTN3, PKD1L1, EARS2, SLC35F6, PEBP1, RPS20, ZFTRAF1, MBP, ASIC1, FAM53A, NINJ1, ALAD, PRR7, CCNE1, ZSCAN2, WRAP73, POLDIP2, GJB4, SDHAF1, LRFN4, FRMD8, OTUB1, BAG1, TRAF2, DES, SLC8B1, SEMA5A, SPNS1, COTL1, TMEM119, IL1A, ELP5, SCRN2, PLEKHM2, CSF3, SARDH, TEAD2, RND2, MIGA2, MRC2, STX6, ELOF1, PIN1, TFEB, THTPA, COPE, SLC25A44, AKT1, EIF3B, RETREG2, TMEM205, COX4I1, VMAC, PSMG3, GTPBP3, GALNT10, TRIM28, PPM1G, MAP3K11, VPS33A, FUT7, CAMP, OVCA2, SHTN1, ITGA3, AP1M1, GABARAPL2, SLC12A9, TGFB1, OAZ1, PEX16, PSAP, NUBP2, PLB1, CLCN7, RBM15B, ANTKMT, RAB11FIP5, YIPF1, TRIM63, CCDC71, SORCS2, CCDC87, TSPO, MGST1, RNASEH2A, WDR27, AP3S2, PINK1, CEMIP, METRN, NAT9, APH1A, AAR2, RDM1, DNAJB13, FAM174C, ITPRIPL2, SBK1, LAYN, CCL8, GDPD1, NUDT9, TAF6, TNFRSF21, TUT1, FOLR1, ADCY7, GNGT2, IBA57, IL36G, ASCC1, QRSL1, TIMM10, TLNRD1, DET1, IKBKG, ARF5, TMEM121, DUSP9, LAMTOR5, AAMP, MAP1LC3A, DNAAF5, RAB5IF, MAP2K2, NKAIN1, ARPC4, VPS18, FCGRT, RPSA, SPR, WDR89, RPLP1, CSRNP1, PTP4A3, DYRK3, LRRC4B, FGFR1, MON1A, LANCL1, H2BC12, TSPAN4, CAPG, OGG1, C1QBP, RPAP1, PNPLA7, CCND3, KCNAB2, NDUFB1, FMNL3, NOTCH4, GDNF, RNF183, OBSCN, PSMA5, STOML2, LTBP1, ATAD3A, EXOC3L4, RRP36, COX7A2L, ADAMTS7, YIPF3, RPS16, MPV17L2, SLC35B2, PHF5A, MYL6B, OGFR, EEIG1, CST3, ZNHIT2, UQCRC1, PGPEP1, TUFM, TENM4, CFAP410, NFKBIL1, HIF1AN, SREBF1, TSPAN11, GSS, LY6E, POLR2E, TKT, NCLN, SGSM3, NDUFB8, CENPB, ABCC3, DAND5, ETFB, KRT14, AICDA, ENTPD5, HLF, SLPI, UNC119, TMEM158, S100A3, MRPL57, COG1, ATP6V0E1, SLC22A23, OAZ2, PTK7, PPP1R35, MRPL4, NXN, PTH1R, TUBA4A, FKBP4, NPAS1, WDR83OS, FLCN, MYO16, TOGARAM2, COQ4, LGR6, ASL, SLC16A10, DYNC2I2, DPP7, VPS51, UQCRFS1, BUD23, VPS37B, MYPOP, CHPF2, ENHO, ANGEL1, ROM1, HSPBP1, THAP3, THOP1, RNF187, PAFAH1B3, TSR3, AARS2, TRAF1, NTN1, LRWD1, ARHGEF10L, NUCB1, MRPS24, SLC16A13, TKFC, CCT7, GTF3A, MRPS14, CDC34, CRYZ, INSYN1, PLA2G6, EIF3D, G6PC3, GPAT4, WDR93, RPN1, MECR, F8A1, ATP8B4, UBC, HSD17B8, EIF4A3, DNASE2, UBA52, EIF5A, EIF3K, CRLF1, RPL19, CCT3, FOSL1, ITM2C, ACO2, SLC25A5, CCN5, KPTN, SLC11A2, NAGPA, IER5, TIGD5, TAF6L, POLD2, ACOT8, SUCLG1, LENG9, FOXRED1, PIH1D1, BYSL, PTDSS1, RPS19BP1, B3GNT3, HFE, CHTF8, LRRC20, KLHL36, MMP3, SIL1, TXNRD2, AURKAIP1, SLC11A1, UPP2, RPLP2, STOM, SSC4D, ERGIC3, GET3, TRIP6, TMBIM4, CCDC194, SLC39A4, BDKRB2, HPS6, GFI1B, FBXW5, EIF6, RCC1L, VPS35L, UBE2O, IRF1, PRMT1, MC3R, MRPL44, EIF3I, DNLZ, ADPRH, NDUFA10, NPRL3, PML, TSC22D1, DIPK1C, ADIPOR2, GPR108, EDEM2, ZBTB3, PNPO, RBM38, TMEM222, TNFRSF1A, RPL39, UPP1, RPA2, METTL26, PTGS1, DHRS3, NPLOC4, GNL1, PNPLA2, IRF2BP1, PIGQ, L3MBTL2, SACK1H, C1QTNF1, YKT6, RIOX1, MB21D2, CNPY2, NFS1, SLC61A1, LRRC8D, APEH, PRPSAP1, OGFOD2, MVB12A, CREG1, FAM234A, RCE1, TMC6, SCO2, GLUL, PSMC5, POLR2H, PCTP, CFB, TMEM134, ZXDC, TSEN34, SRPRB, CCDC22, QDPR, MTG2, RAN, VAMP8, AXL, DHX34, ATP1A1, CCL2, ATP13A2, ZFPM1, TMEM229B, NUDT14, ZMAT5, LHFPL2, UBOX5, ENGASE, DHRS13, PEMT, HMGA1, TPCN1, GTF2H4, CNPY3, PHOSPHO1, SLCO4A1, PUS1, ARHGAP45, HYI, RXRB, CUEDC1, KANSL2, IDNK, FLYWCH1, GPC1, CBR1, PSMB5, SMOX, HEATR1, GLRX5, H2AJ, INTS11, HMGCS2, SCAND1, PARP10, HMGCL, NELFE, BIN1, COX14, CROCC2, GALK1, OAF, RAB5C, NME6, CELA1, FGD3, POLR2L, ANAPC7, TMEM160, HMOX1, UNC45A, SQOR, SSTR5, GFUS, POLR1E, YIF1B, FKBP5, MCRIP1, BMPER, GPLD1, NUDT22, TTPAL, CDK5RAP3, RHBDD3, MTG1, SAC3D1, CYP26B1, TMEM185B, ABTB1, SMIM7, NDUFB7, RAD51D, JRK, RPL10, RPL8, RPS19, MRGPRE, KRT5, ATP1A3, COPS6, NHEJ1, NQO1, GSTO1, GRPEL1, TYSND1, DRG2, MOCS3, AP5B1, NRGN, RTN2, ALDH2, TIGIT, ASB4, ATP8A2, MREG, TESK1, RBFA, RPL18A, PADI2, MYRFL, HEXB, WDR25, TADA1, PLIN3, FBXW8, GSTA4, NR1H3, HRAS, BCAT2, ITGB2, CD300A, SEPTIN9, ALG2, KLK6, FANCE, LRRC59, FEM1A, WASHC1, MRPS27, TXN2, GEMIN7, H2AZ1, PTCD1, CYB5R5, PPM1F, KEAP1, NELFB, TOMM20, NUDT16L1, EEF1D, GSTP1, SUDS3, RPP14, PIR, BRI3, OTOG, MSMP, EXOC7, MAD2L2, PRSS36, RING1, PES1, BLOC1S3, GLA, AQP3, ITGB3, POP7, RPP25L, IGFBP4, MINDY1, PPP1CC, CCNO, TBC1D17, AP2S1, TBXAS1, SUMO3, CARD10, HPDL, AEN, ANGPTL4, PTPA, TBCC, DGAT1, TXNRD1, TMEM37, DOHH, TBC1D2, TMEM109, MRPS12, SCAMP4, SLC6A7, ACKR2, WFDC3, HDHD3, CYP1A1, LAMP1, HIC1, PNKP, TINAGL1, MRM3, SDHC, EIF1, PTGS2, ADSS1, DRG1, HMCN2, SCARB1, NNMT, PSMD2, USE1, NME1, SND1, CDC37, ATP6V0B, DCHS1, OGDHL, GRK6, SGPL1, EEF1A2, ITPA, FARSA, EHD1, VMA12, PGM1, MGLL, LYPD6B, POMP, CTSW, UBR4, GPN2, FBXO21, MRPS6, POLR2F, KLC4, RENBP, MED22, SH2B2, TMEM176B, SAYSD1, CITED1, SLC39A7, NDUFA7, SHKBP1, ABHD12, EEPD1, CADM4, ACOT7, UCP2, MTFR1L, PCBP1, AHCY, MRPS23, SGCA, ADPRS, SSR4, ATP5ME, MCM3, ESD, VPS25, PSMB3, PTRH1, POLDIP3, DPT, TMEM179, NOSIP, CHCHD2, GALNT9, GRHL2, LAMC2, CAPN1, PRDX5, P2RX1, NDUFB6, LRRC73, PSMD4, MYDGF, TMEM202, IMMP1L, UAP1L1, STUB1, HYAL2, CPT1A, TNFRSF1B, DDX49, TMEM132A, INAVA, GEMIN5, EEF1AKMT1, SEC61B, PGAM5, VNN1, NDUFS3, PKP3, PYCR3, AP1B1, NUP93, CTSA, ATP5MG, SLC2A6, RNASEK, MAB21L3, SLC25A33, GDE1, TDRP, DAPK3, MIMS2, EIF3F, SLC39A3, NELFCD, CUL7, TFPT, NME3, PSME2, TFE3, WDR24, RPUSD3, MRPL43, H2AC18, FBXO2, EXOSC5, EEFSEC, BCKDHA, NDUFC2, PROCR, CYB5A, SNRNP25, CTSB, ENDOG, COMTD1, IMMP2L, PITPNM1, GSTA3, ACAD10, SLC5A6, IL4R, PELP1, RAB43, VGF, TSKU, SIN3B, ALDH3B1, MYD88, CCDC124, RELB, ISYNA1, TIMM13, MEPCE, SLC35H1, ZXDA, POLL, HEXIM1, URM1, COX10, MRPL53, RPL13A, ZKSCAN5, NR1H2, RACK1, SLC2A9, PSMB7, TMEM176A, LRRC14, LIPT2, COQ7, ZBTB17, TMEM14C, PRDX2, FKBP8, FBXL15, PRUNE1, CIAPIN1, NDUFS7, ALG1, PLD3, ROMO1, ACAA2, SULT2B1, GSDMD, CTSD, AVPI1, GGA1, PPP1R37, AP5S1, GSR, RNF121, FER1L6, NOL6, USP5, RPS29, MFSD6, SNRNP35, HGH1, RAP1GAP, BRF2, CCDC3, MOCS1, KRT76, NMNAT3, IFT27, MAP3K10, RPL37A, BRMS1, POLR1C, VSIR, MRPS7, POLR1D, USP39, BDKRB1, MDH2, SNRNP40, SNX17, ETV5, CCDC85B, KLHL21, PLIN2, SLC39A11, S100A4, TMEM120A, SCAP, BRME1, RUNDC3A, BAX, CD300LB, SLC27A4, HEXA, UNC5B, MRPL54, MVP, TTC36, WDR18, BIN3, CRACR2B, MYLK2, EDF1, ALDH3A1, LIPA, RNH1, NOS2, RHOD, CHAF1A, UBE2M, MUL1, SLC15A4, DNAI2, ANO10, INKA1, LRRC41, DCTN1, ATP6V1B2, M1AP, FAM20C, GCH1, TGM2, MRPL14, TTC39C, TYMP, MEP1A, RDH10, NADK, ACAP3, DEDD2, TMEM79, STARD5, AIP, ZSWIM7, LRFN3, PHB1, NEDD8, PLOD1, NTMT1, ADCYAP1R1, DDIT4, FLAD1, RAPGEF3, AZIN2, MGAT4B, CHD1L, PPP1R14B, DRC9, BCL2L15, RPS6KA4, MGST2, GSTO2, BAMBI, PIK3R2, COX19, NDUFA11, BOD1, ARMC6, PTPRN, INTS1, DCAF11, ATP8B3, CEBPB, GCLM, SNTA1, AARSD1, PSMB4, PET100, DEF8, DMAC2, PIGU, PLPPR2, NDUFS2, OSER1, ROGDI, TWNK, MRPL38, ACSBG1, ATP6V1F, PTTG1IP, SLC35E4, PEPD, ATP6V0E2, SERPINE1, CLPTM1L, OLR1, SQSTM1, ARHGEF19, ABHD4, PTGES, ENDOU, PRPF31, IMPDH2, CHMP7, UNC119B, TRAPPC2L, NLE1, SART3, DMKN, CD82, DPH1, PMM1, KLHL25, VPS11, ECH1, ITPRIP, SMG5, PYCR2, BORCS5, ABI3, GSN, SLC15A3, CDT1, B3GALT4, RNASEH2C, TSPAN17, GRAP, PITPNM2, AGPAT3, GJC2, ERCC1, FTH1, TOR4A, GSTA5, PSMC3, CHMP1A, ATG2A, COQ9, MAPKAPK2, GCDH, SEMA4A, TMEM115, UBAC2, BSG, THAP7, FGFBP1, COQ6, S100A14, HACL2, RGS3, CDK2AP2, RHOC, HINT1, TAS1R1, SMIM20, SHLD1, TTLL12, ACADS, EPPK1, ALDH16A1, RBM19, INAFM1, NOP2, MTIF3, PARD6A, ATP5F1D, ATG4B, KIFC3, MKNK2, GRTP1, DNMT3L, CHAF1B, TMED1, ZNF219, NUP62, SMDT1, SUMF2, AKR1A1, CD33, IER3, IFRD2, LOXL1, TOM1, TMEM177, PGD, DTWD1, FTL, MMP9, SAMM50, NDUFA8, AKT1S1, COPS9, CLIP2, MED16, MEA1, PGAP3, EHMT2, UMPS, THOC5, PTGIS, LIMD2, SPG21, LCN2, PPIB, VPS72, EPN2, ITGB5, PRMT7, NOMO1, BCAS3, TMBIM6, CD151, HINT2, GPRC5A, BLVRB, IL12RB1, TRABD, ABHD14A, ATP13A1, CAPNS1, CTDP1, SPHK2, LEMD2, PSMB10, POP5, AMDHD2, TMEM203, ACADVL, MSLN, KRT8, TBCB, OLFM1, NUDT8, PTDSS2, RRP7A, NDUFA13, ARL6IP4, CIAO3, TEX264, PGLS, RRAD, TRIR, EOLA1, DPCD, MRPL10, ABCC4, CAD, PEX6, TNFRSF12A, DGKZ, NTPCR, SLC22A5, MFSD12, PPIE, PAFAH2, ITGB7, DCXR, UPK3BL1, SF3B3, HSD17B10, MTCH1, DPEP1, ARL2, CCDC51, NHP2, UBL7, MYO18A, CCDC92, MRM2, TWF2, SLC25A10, FGGY, SRPX2, GPX4, PITHD1, PSMD13, THEM6, SVOP, VPS53, TATDN2, CHCHD6, SLC16A5, VPS8, GIPC2, PDCD2L, POLR2G, IL17RC, SEMA6B, S100A16, PSMB8, TMEM38A, EPB41, SEPHS2, GFER, SLC48A1, TNFAIP2, SLCO2A1, SOD1, UQCR11, LYPLA2, SAP30L, ATOX1, PARS2, PSTPIP1, AKT2, AAAS, ST6GAL1, CFAP161, FXN, FMC1, HSD3B7, EGLN2, DPP3, PLBD2, DOLK, MAP2K3, SMPD1, SNF8, TNS4, PHLDA3, DPH3, UCK1, SLC66A1, TMCO4, PNKD, KRT17, FAM220A, CLPTM1, TMEM214, GOT2, MRPS34, MTA2, SLX9, SLC52A2, UFSP1, NSMCE1, SNRPD2, NFKB2, SLC20A1, CDCA5, PDLIM2, BLOC1S4, CLN8, GALR2, SDC1, PRCD, MCM2, DHRS7B, GEMIN4, KCNK2, PDE2A, TOR2A, TREML4, GSTA1, MRPS16, SNAPC2, MIEF2, NOP9, SMAD3, R3HCC1, JOSD1, EEF1AKMT4, MEIS3, OXLD1, ADA, NDUFS6, RAB31, MCM5, LAMTOR4, MROH1, PCDHA9, MTARC2, ORAI3, WDR81, NBL1, CTSZ, MRPL2, SERGEF, NAPSA, OGFOD3, GPR153, RPS5, TMEM86A, PLSCR1, MMP2, NWD1, HOMER3, PRDX1, FDXR, FDX2, NPR1, MRI1, MED29, PPP6R1, NDUFS8, DPM3, MICOS13, ADGRF5, SORD, MYBBP1A, MRPL12, PRTG, NECTIN2, NDUFB11, XPNPEP1, FARS2, IL16, ETHE1, ABT1, TBC1D13, MAFF, RPS13, PRR13, TMED3, AMFR, SLC25A20, SORT1, YJEFN3, DDB1, GUK1, EVA1C, GRWD1, KANK3, BOLA1, MAPK8IP1, LRP10, TM4SF1, TRAPPC9, PXMP2, NDUFB2, CD93, MOCOS, GSTM3, LGALS1, TYW1, THAP4, EIPR1, SLC1A4, TMEM238, CBR3, RPS27, EID2, NCBP1, MMD, TRADD, NXT1, LAPTM4B, CDC6, PHC2, SIVA1, MRTO4, CYC1, OMP, CDH24, RABAC1, PDXK, LY6S, SLC25A1, LMAN2, RBM42, REX1BD, CHPF, LARS2, XAB2, CHID1, ASTN2, NOP16, GABARAPL1, INF2, HSPB8, FSD1, DDOST, NDUFB9, EXTL3, KHK, MORN1, ATP5MC3, PWP2, ARMC5, POR, MIEN1, SUOX, RPS6KA1, BAG3, STRA6, UROD, UBA1, PRKCSH, SLC43A2, GBE1, EPHX2, AP1S1, CACNB3, PSMB6, MICU1, INO80B, GSTM1, RUNDC1, CHST15, FUCA1, ATP5PD, GLMP, CDPF1, PSKH1, HIGD2A, USP20, SOCS1, MCRIP2, GPATCH3, FCRLB, MEAK7, ASS1, TP53, PSMC4, SLC40A1, PRKAR1B, OGDH, PMEPA1, CXXC1, PPT2, MRPL20, CAMK2A, SYN2, TNNT2, PFDN6, MSANTD3, NDUFAF6, ZC3H10, PLIN4, PEF1, PHLDA1, HK1, CALR3, UQCC2, UQCRH, DDX28, MAF1, GCN1, CLUH, DNAJC12, EIF2B5, SNRPB, SPTBN4, RPS3, PARL, RPS9, XYLT2, RHPN1, SYNPO, CHMP6, DDX56, SLC33A2, TRAF5, ANKRD9, FIS1, COG4, SLC25A39, GPR84, RHOBTB2, RPS15, RRP9, TMEM192, LRRC61, YIF1A, COX7A2, TBC1D10A, NUDT6, ADRM1, AUP1, INTS5, CTNNBL1, ALAS1, MFGE8, PARK7, ZC3HC1, HDAC6, RANGAP1, GIPC1, PIK3R5, TMEM106C, COMMD9, ETV4, DOK1, LOXL2, TYK2, PPP2R5A, ABCF3, ORAI1, TMEM143, FEN1, CTU1, FAM180A, GTF3C5, TALDO1, KLHDC4, ORAI2, RPS11, METTL13, IPO13, DGCR6, BOP1, ACAD11, SF3B4, SYMPK, ASPSCR1, ATIC, TEN1, COA3, TRAPPC5, FLNC, NDUFV1, TMEM208, EEF2, NAA10, MPI, ZBTB22, TYRO3, MRPL11, ACOD1, CD72, RPL36, ADAMTSL2, ACY1, POLR1A, RUVBL2, ANGPT2, LZTS2, RMND5B, TBKBP1, NUDCD3, BAALC, WBP1, GRINA, RAP1GAP2, MPZL3, FBXO6, NDUFA2, KRT16, DDRGK1, HAGH, COL18A1, SLC1A2, S100A13, ICAM5, EMILIN1, GAA, RMI2, NR2F6, BAD, ABCC1, TMEM242, ASGR1, GUSB, SDF2L1, LIMK1, GPAA1, CNDP2, AGPAT2, ARFGAP2, HDDC3, AMIGO1, SLC46A1, CYFIP2, TAX1BP3, DDX41, FAIM2, SOD2, TSSC4, LCMT2, UQCR10, GART, ELFN1, MCM7, EML3, B3GALT6, RBKS, TMEM147, MTX1, SRC, POMGNT2, GPN1, SLC10A3, DCTD, EEF1G, DAP3, ADAM8, NANS, ABCB9, MLYCD, RBBP4, NUBPL, TBCD, UFC1, ACSF3, RPLP0, PHETA1, GNB1L, LRRC24, PPP1R11, MKRN1, TXNL4A, NUDT1, TTYH2, RNF185, TIMM17B, HTRA1, VTCN1, UBXN6, TMEM141, EVA1B, PRICKLE4, CCDC184, DCTPP1, CLPP, UBE2G2, NME4, ZNRD2, MUS81, PANX1, ATP5F1B, TRMT1, TNFRSF9, CSF1R, ENO3, ATP5MC2, INPP5D, CLBA1, PKIG, TMUB1, NME2, CMSS1, ABCF2, ALDH9A1
